Gene lists read by software from the paper's tables and supplementary files (Rummagene). Names were converted to human gene symbols, whatever the organism studied; row order is not kept.

Genes (1391): AASS, ABAT, ABCA8, ABCC3, ABHD15, ABHD4, ABI3BP, ABO, ABRACL, ABTB3, ACOT9, ACP6, ACSM3, ACSS2, ACSS3, ACTA1, ACTRT1, ADA2, ADAMTS1, ADAMTS5, ADGRB1, ADGRG1, ADGRL3, AFF1, AGAP9, AGBL1, AGBL3, AGER, AGO3, AHCYL2, AHNAK, AIG1, AKAP12, AKAP3, AKR1A1, AKT2, ALCAM, ALDH2, ALDH5A1, ALDOC, ALG13, ALG5, ALOX15, ALOX5, ALS2CL, AMH, AMHR2, AMOTL2, AMY2B, AMZ2, ANAPC16, ANG, ANGPTL2, ANK2, ANKRA2, ANKRD22, ANKRD65, ANO2, ANP32E, ANXA4, ANXA5, ANXA7, AOX1, APCDD1L, APOBEC3C, APOBEC3F, APOBEC3G, APOE, APOL1, APOL6, APPL2, ARC, ARFGAP1, ARGLU1, ARHGAP10, ARHGAP15, ARHGAP31, ARHGAP42, ARHGEF4, ARID5B, ARLN, ARMCX1, ARMCX2, ARMCX3, ARMH1, ARNT2, ARPC2, ARPIN, ARSD, ASAP3, ASB13, ASB8, ASIC4, ASPRV1, ASS1, ATG2A, ATOSA, ATP10B, ATP10D, ATP1A1, ATP2B4, ATP5MK, AVEN, AXL, B2M, B3GALT2, B3GALT6, B3GNT7, B4GAT1, B9D1, BACE2, BAIAP2L1, BCAR3, BCAT1, BCL2, BCO2, BEX1, BEX2, BEX3, BEX4, BICD1, BIK, BIN1, BIN3, BLVRB, BMP6, BMPR2, BORCS5, BPHL, BPIFB1, BRDT, BRPF3, BRS3, BTN2A1, BTN2A2, BTN3A1, BUB1, C13orf42, C17orf100, C17orf75, C18orf54, C18orf63, C1QTNF7, C1R, C1RL, C1orf115, C1orf141, C1orf198, C2CD2, C2CD3, C3orf70, C6orf52, C6orf62, C9orf72, CA10, CA13, CACNB3, CALCRL, CALD1, CAP2, CAPNS1, CARD16, CARD8, CARF, CASK, CASP1, CASP4, CASP8AP2, CATSPERB, CATSPERD, CAVIN2, CAVIN3, CBLN3, CBX6, CCDC117, CCDC17, CCDC181, CCDC184, CCDC28B, CCDC74B, CCDC80, CCDC88C, CCKBR, CCL3L3, CCNG1, CCNJL, CCNL1, CCNL2, CCT8L2, CD22, CD276, CD33, CD44, CD63, CDC42EP4, CDC42SE1, CDC6, CDCA7L, CDH17, CDH18, CDH3, CDKN2C, CDNF, CDX2, CEACAM18, CEACAM19, CELSR2, CEP192, CEP83, CEP95, CERS5, CFAP45, CFAP70, CFB, CFHR1, CFHR3, CFHR4, CFHR5, CFI, CFLAR, CFP, CHAMP1, CHCHD10, CHMP4C, CHRNB1, CHRNB4, CHST14, CHST3, CHST8, CILK1, CIMIP6, CKB, CLCN2, CLDN1, CLDN10, CLEC4C, CLEC4M, CLHC1, CLIC1, CLN5, CLPS, CMBL, CMTM3, CMTM7, CNN3, CNOT11, COG7, COL14A1, COL1A2, COL24A1, COL4A1, COL4A2, COL6A1, COL9A1, COMT, COX7A2L, COX8C, CPEB1, CPEB3, CPLX4, CPSF4L, CRACDL, CREB3, CREB5, CREG2, CRELD1, CRLF3, CRPPA, CRTAP, CRYAB, CRYBG1, CRYL1, CSF1R, CSRNP2, CSRNP3, CST3, CTDSP1, CTPS2, CTSK, CTSL, CTSO, CUL5, CXCR4, CYB561, CYP24A1, CYP2A13, CYS1, CYSLTR2, CYTIP, CYYR1, DACT1, DALRD3, DAPK1, DBF4, DCBLD2, DCLK1, DCLRE1C, DCN, DDAH2, DDHD1, DDX17, DDX39B, DDX4, DDX56, DDX60, DENND10, DENND2A, DEPDC7, DHH, DHRS1, DHTKD1, DIAPH3, DLGAP5, DMD, DMRTC2, DNAH17, DNAH7, DNAH9, DNAI4, DOC2A, DOCK10, DOLK, DOP1A, DPF3, DPP4, DPP6, DPPA3, DPYSL3, DRC8, DSE, DSEL, DSG2, DSP, DSTYK, DTNA, DTX3L, DUSP1, DUSP12, DUSP23, DUSP6, DUSP7, DUXB, DYRK3, DYSF, EBF1, ECE1, ECM1, ECM2, EDC3, EDNRB, EEF1A1, EFEMP1, EFEMP2, EFHC1, EFHD2, EFNA1, EFNA3, EFNB2, EFS, EGFR, EGR1, EGR2, EGR3, EHD2, EI24, EID1, EIF3B, EIF4EBP2, EIF4ENIF1, ELAPOR1, ELAVL2, ELAVL4, ELK3, EMB, EMC10, EMP1, EMSY, EMX2, ENC1, ENO2, ENPP6, EPCIP, EPHB1, EPHX2, EPM2AIP1, EPN3, EPOR, EPRS1, EPS8L1, ERAP2, ERG28, ESCO2, ESPN, ESRP1, ESYT3, EXD1, EXOC6, EXOC6B, EXOG, F3, FAM110C, FAM111A, FAM114A1, FAM117B, FAM124B, FAM174C, FAM185A, FAM186B, FAM219B, FAM227A, FAM228A, FAM53B, FAM76B, FAXDC2, FBP1, FBXL12, FBXL8, FBXO11, FBXO17, FBXW9, FCGR2A, FCMR, FDXACB1, FER, FEZF2, FGF14, FH, FHIT, FHL1, FHL2, FILIP1, FKBP5, FKBP7, FKBP9, FNDC5, FOXB1, FOXD1, FOXL2, FOXL2NB, FOXP1, FOXR1, FRMD3, FRMD8, FRRS1L, FSHR, FST, FSTL1, FTCD, FUCA2, FUT9, FXYD6, FYCO1, FZD4, G0S2, GABBR1, GABBR2, GAD2, GALM, GALNT7, GAN, GAS6, GASK1B, GATA4, GATA6, GATM, GBP1, GBP2, GBP4, GBP5, GCM2, GDF3, GIMAP2, GJA1, GLE1, GLT8D1, GLYCTK, GNB4, GNE, GNRHR, GOLGA8B, GOLM2, GPATCH11, GPATCH2L, GPC1, GPD1L, GPM6B, GPR31, GPR61, GPR75, GPRASP1, GPRASP2, GPRIN3, GRAMD1B, GREM1, GRIK1, GRIK2, GRIN2B, GRK4, GRXCR1, GSDMD, GSDME, GSG1L, GSS, GSTA1, GSTA4, GUCY1A1, GUCY1B1, H1-2, H1-6, H4C3, H4C6, H6PD, HAMP, HBS1L, HEATR6, HECA, HERC5, HES1, HEY2, HEYL, HHLA1, HIPK4, HK1, HLA-A, HLA-B, HLA-C, HLA-DPA1, HLA-DRA, HLA-E, HMGCLL1, HMGN1, HNMT, HNRNPA1, HOMEZ, HPGDS, HPS4, HPSE, HRH1, HS1BP3, HS3ST1, HS3ST3B1, HSD17B1, HSD3B7, HSP90AA1, HSPA1A, HSPA1B, HSPA9, HSPG2, HTRA1, HUNK, ICAM2, ICE2, IFI16, IFI27, IFI27L1, IFI44, IFI6, IFIT1, IFIT3, IFIT5, IFITM2, IFITM3, IFNA17, IFNGR2, IFT57, IGDCC4, IGF2BP1, IGF2R, IGFBP4, IKZF4, IL13, IL17RB, IL18, IL6R, IL6ST, ING1, INHBB, INPP4B, INPP5F, INSYN2B, INVS, IRF1, IRF2BP2, IRGQ, ISYNA1, ITGA11, ITGA2, ITGA4, ITGAX, ITGB1BP2, ITM2B, ITPKB, ITPR2, IVNS1ABP, JAG1, JCAD, JPH2, JRKL, JUNB, KANSL1L, KAT2A, KBTBD4, KCNA5, KCND3, KCNH2, KCNJ13, KCNJ5, KCNK1, KCNMB1, KIAA1191, KIF11, KIF1A, KIF21A, KIF22, KIRREL1, KIT, KL, KLF15, KLF3, KLF5, KLHDC8A, KLHDC8B, KLHL13, KLHL24, KLHL29, KLHL32, KLHL4, KLHL42, KLHL8, KLHL9, KLK1, KLRC4-KLRK1, KLRG1, KLRK1, KMT2A, KNL1, KRCC1, KRT27, KRTAP10-3, KTI12, LAMA1, LAMB2, LAMTOR5, LASP1NB, LAX1, LCNL1, LDB2, LDHAL6A, LDHB, LDLR, LDLRAD4, LENG8, LGALS3, LGR4, LHX1, LHX8, LIAS, LILRA2, LIMA1, LIMCH1, LIMS2, LIPH, LMAN1, LMBR1L, LMNTD1, LMO7, LNX2, LOX, LOXL4, LPAR5, LPP, LRATD2, LRFN1, LRP1, LRP10, LRP1B, LRRC8C, LRRN2, LRRTM3, LTC4S, LY6E, LYG1, LYLDT1, MAD2L1, MAGEA3, MAGEB2, MAGEB6, MAGEF1, MAGEH1, MAMLD1, MAOA, MAOB, MAP3K5, MAP3K7, MAP7, MAP7D2, MAPK6, MAPKAPK3, MAPKBP1, MARCHF11, MARCKSL1, MAT2B, MATCAP1, MCEE, MCFD2, MCM3, MDK, MDM2, MDM4, MECOM, MED12L, MED30, MED6, METTL17, MEX3A, MFAP2, MGARP, MGAT4A, MGST3, MICALL1, MID1IP1, MIMS1, MINAR1, MIP, MIS12, MIS18BP1, MKRN1, MLLT11, MLXIP, MMS22L, MOBP, MOCS3, MON1B, MORC4, MOV10, MPC1, MPC2, MPZ, MRC2, MROH5, MROH8, MRPL1, MSANTD4, MSI2, MSMO1, MSX1, MT-ATP6, MT-CO3, MT1E, MT2A, MTARC1, MTARC2, MTERF1, MTHFD1, MTHFR, MTURN, MTUS1, MYBL2, MYCN, MYH9, MYL12B, MYL9, MYO10, MYO15B, MYO16, MYO1E, MYOT, N4BP2L1, NAA50, NACC2, NAP1L2, NAT8, NBDY, NBR1, NDN, NDP, NDRG2, NDRG4, NEK4, NFATC1, NFE2L2, NFIB, NHLRC1, NHLRC2, NKAIN1, NKIRAS1, NLE1, NLRP5, NOL10, NOTCH2NLC, NOTCH3, NPDC1, NPY1R, NR0B1, NRARP, NRBP2, NRDE2, NRF1, NRIP1, NRIP3, NSF, NSUN7, NTN1, NTRK3, NUP160, NUPR1, OCIAD1, OCIAD2, OLFML1, OPRD1, OR10S1, OR2T2, OR4D5, OR52D1, OR52I2, OR52M1, OR52N2, OR6Q1, OR8D4, ORAI2, ORAI3, OSGIN2, OVGP1, OXT, P2RX1, P2RX7, P2RY2, P3H2, P4HA1, PADI1, PADI4, PAIP2B, PAK3, PALS1, PAM, PARD3B, PARP14, PARP3, PARP9, PCCB, PCDHB3, PCED1B, PCP4, PDE4B, PDGFA, PDGFB, PDGFRB, PDK4, PDXDC1, PDZD9, PEG3, PEX11G, PEX5L, PFKM, PFKP, PGLS, PGM1, PGRMC1, PHACTR2, PHAF1, PHF23, PHLDA3, PIAS1, PIERCE2, PIH1D2, PIK3CG, PIMREG, PIP4K2B, PKD2, PKD2L2, PKIA, PKIG, PKP1, PLA2G12A, PLAAT2, PLAAT3, PLAAT4, PLCL2, PLD1, PLEKHB2, PLEKHG4B, PLEKHH2, PLK3, PLP2, PLPP5, PLS3, PLSCR1, PLTP, PLXDC2, PLXNA2, PMEL, PNRC1, PODNL1, POGLUT1, POGLUT3, POLR3B, PPFIBP1, PPFIBP2, PPP1R12B, PPP1R13L, PPP1R14A, PPP1R1A, PPP1R26, PPP1R3E, PPP4R2, PPT1, PRDX2, PRDX6, PRKACB, PRKAG2, PRKAR2A, PRKAR2B, PRMT6, PROCR, PROK1, PROSER1, PROSER2, PRR15, PRR3, PRR7, PRRX1, PRSS23, PSD3, PSMB8, PSMC4, PSMC5, PSME2, PSMG4, PTCRA, PTF1A, PTGDS, PTGER2, PTGS2, PUS7L, PYCARD, PYROXD2, R3HDM1, RAB13, RAB31, RAB34, RAB3B, RABGGTA, RABL6, RACGAP1, RACK1, RAMP1, RANBP3L, RANBP6, RAP2B, RASGRF2, RASGRP1, RASL12, RASSF3, RASSF5, RBBP8, RBM3, RBM4, RBM46, RBM5, RBP1, RCAN2, RCC1L, RCN1, RDX, REC114, REEP6, RELN, REP15, REST, RFC3, RFLNB, RFTN2, RFX4, RFX5, RFX8, RGN, RGS10, RGS2, RGS8, RGS9, RHOBTB1, RHOBTB3, RHOH, RHOU, RHOXF1, RHOXF2, RIF1, RIMKLA, RIMKLB, RIMS3, RIPOR1, RNASE1, RNF113B, RNF125, RNF152, RNF167, RNF168, RNF182, RNF187, RNF217, RNF5, RPL21, RPL22, RPL23, RPL27, RPL27A, RPL3, RPL34, RPL35A, RPL37, RPL37A, RPL39, RPL39L, RPLP1, RPS12, RPS15A, RPS17, RPS27, RPS29, RPS3A, RPS4X, RPS7, RRAD, RSPH9, S100A13, S100A16, S100A4, S100A6, S1PR1, SAMD10, SAMD12, SAMD3, SAMD9L, SAMTOR, SAPCD2, SASS6, SAT2, SBDS, SBNO1, SCARA3, SCD5, SCG5, SCGN, SCYL3, SDC4, SDCBP2, SDS, SEC11C, SEC14L1, SEC31A, SECTM1, SELENBP1, SELL, SEMA4A, SEPHS1, SERPINA10, SERPINE2, SERPINH1, SERPINI1, SERTM1, SESN1, SETD9, SFPQ, SFXN2, SGCD, SGO1, SH2B3, SH3BGRL, SH3BP4, SH3GL2, SH3PXD2A, SHCBP1, SHISA9, SIAH3, SIGLEC11, SIGLEC12, SIPA1L2, SKA3, SLC10A1, SLC16A1, SLC16A4, SLC16A9, SLC22A31, SLC22A4, SLC25A24, SLC25A34, SLC25A38, SLC25A45, SLC29A2, SLC2A11, SLC2A14, SLC2A4RG, SLC30A5, SLC37A3, SLC38A1, SLC38A11, SLC38A4, SLC39A8, SLC40A1, SLC44A1, SLC44A2, SLC44A5, SLC4A1AP, SLC5A11, SLC7A6OS, SLC8A1, SLC9C2, SLFN13, SMAD5, SMAD9, SMARCA1, SMDT1, SMG9, SMIM14, SMIM30, SMOC1, SMPDL3A, SMPDL3B, SMS, SNAPC3, SNRNP25, SNTB1, SOCS5, SOHLH2, SORL1, SOST, SOWAHC, SOWAHD, SOX4, SPARC, SPATA16, SPATA18, SPATA31H1, SPMAP2, SPO11, SPON1, SPRR2F, SREK1, SRPRB, SRPX, SRSF10, SRSF12, SRSF3, SRSF6, SSX2IP, ST3GAL2, ST6GALNAC1, STARD13, STARD5, STEAP2, STEAP3, STEEP1, STK31, STK32B, STK38, STON1, STON2, STXBP6, SULT1C4, SURF2, SUSD3, SVEP1, SYCP1, SYCP2, SYCP3, SYNDIG1, SYNGR1, SYNGR3, SYNPO2, SYSRN, SYT11, SYT16, TACR1, TADA1, TAF5L, TAF9B, TAPBP, TAS2R30, TAS2R4, TAX1BP3, TBC1D1, TBC1D16, TBCB, TBCK, TBPL2, TCEA3, TCEAL2, TCEAL9, TCIRG1, TDRD1, TDRD5, TDRD9, TDRKH, TEKT2, TENM4, TEX15, TFAP2C, TGIF1, THRSP, THSD4, TIA1, TIGD1, TIMD4, TIMP1, TIMP2, TINAGL1, TKTL1, TLE5, TLR6, TM2D3, TM4SF1, TM4SF18, TMC5, TMED10, TMEFF2, TMEM108, TMEM121B, TMEM144, TMEM163, TMEM176A, TMEM176B, TMEM177, TMEM179B, TMEM215, TMEM217, TMEM218, TMEM225, TMEM229B, TMEM42, TMEM81, TMEM98, TMLHE, TMSB10, TMSB4X, TMTC1, TNFAIP1, TNFAIP2, TNFAIP8, TNFSF4, TNIK, TNNI3, TNS1, TNXB, TOM1L2, TOPBP1, TOR1A, TOR1AIP1, TP63, TPGS1, TPT1, TRABD2A, TRAPPC2, TRERF1, TRIB2, TRIM16, TRIM34, TRIM4, TRIM50, TRIM56, TRIM71, TRIM72, TRIP4, TRIP6, TRIT1, TRO, TRPC1, TRPV2, TSC22D3, TSEN15, TSHZ1, TSPAN31, TSPYL4, TST, TTC23, TTC39B, TTC8, TTI2, TTLL3, TUBA1A, TUG1, TULP2, TUNAR, TVP23C, TXLNB, TXNIP, TYRO3, UBE2D3, UBE2E2, UBE2QL1, UBL4B, UBXN11, UCP2, UNC13C, UNC50, UQCC1, USP9X, UST, UTRN, UTS2B, UVRAG, VASH1, VASH2, VASN, VEGFA, VIM, VIPAS39, VPS41, VRK1, VRTN, VSTM2L, VSTM4, WASF3, WDR4, WDR45, WDR7, WDR76, WIPF3, WNT2, WNT6, WRNIP1, WSB1, WT1, WWTR1, ZBED11, ZBED3, ZBTB1, ZBTB20, ZBTB26, ZBTB33, ZBTB4, ZC3H14, ZC3HAV1, ZCCHC3, ZDHHC11, ZDHHC21, ZEB2, ZFP36L1, ZFP69B, ZFTA, ZGLP1, ZHX3, ZNF12, ZNF134, ZNF174, ZNF18, ZNF254, ZNF263, ZNF268, ZNF280C, ZNF283, ZNF286A, ZNF292, ZNF296, ZNF300, ZNF302, ZNF32, ZNF320, ZNF334, ZNF354C, ZNF431, ZNF491, ZNF493, ZNF506, ZNF521, ZNF563, ZNF565, ZNF568, ZNF572, ZNF594, ZNF596, ZNF605, ZNF621, ZNF627, ZNF66, ZNF671, ZNF689, ZNF708, ZNF709, ZNF75A, ZNF75D, ZNF770, ZNF780A, ZNF792, ZNF793, ZNF8, ZNF850, ZNF862, ZSCAN1, ZSCAN12, ZSWIM5, ZXDC
Column: 41467_2024_51185_MOESM6_ESM.xlsx-SU_4C-child_primordial_vs_secondary_set_5

Genes (663): A1CF, A3GALT2, ABI2, ABT1, ACAD8, ACAN, ACP3, ACSL4, ACSS2, ACTA2, ADAM12, ADAM18, ADAM22, ADAMTS15, ADAMTS6, ADCY6, ADGRG6, ADHFE1, AFG1L, AGA, AGK, AGO2, AGPAT3, AGTR2, AIFM2, AKAP9, ALDH16A1, ALDH1A1, ALDOB, ALG2, ALPK1, AMH, AMPD2, AMPD3, ANAPC5, ANK2, ANKRD22, ANKRD31, AOX1, AP4S1, APOC1, APOOL, AQP11, ARAP2, ARF1, ARGLU1, ARHGAP21, ARHGAP24, ARHGEF10L, ARHGEF2, ARHGEF28, ARIH1, ARMC7, ARNT2, ASB11, ASB13, ASB7, ASCL1, ASTE1, ATG7, ATP11A, ATP5F1E, ATP5MF, ATP6V1E2, ATPSCKMT, ATRN, AVEN, AXIN2, B4GALNT3, BBS10, BCAS2, BMP5, BMPR2, BNIP3, BPHL, BPIFB4, BPNT2, BTBD8, BTN3A1, C11orf65, C11orf86, C17orf100, C1orf226, C22orf23, C7, CACNB1, CALCRL, CAPN1, CASP8, CAST, CBL, CCDC137, CCDC28B, CCDC59, CCDC60, CCL26, CCNJL, CCR9, CD24, CD300LG, CD96, CDADC1, CDC7, CDCA3, CDCA8, CDK6, CEBPZ, CENPL, CEP192, CEP72, CFDP1, CHD8, CHML, CHMP2A, CHRM3, CIITA, CLCA2, CLEC10A, CLHC1, CLIC6, CMTM4, CNNM4, CNTNAP3B, COBL, COL11A1, COL12A1, COL14A1, COL25A1, COL2A1, COL3A1, COL4A2, COL4A3, COL6A3, COLGALT1, COMMD1, COMMD6, COMMD9, COPB2, CORO2A, COTL1, COX16, COX17, CPN1, CRAT, CRLS1, CRYBG1, CSTPP1, CT55, CTAGE1, CTRB2, CUL9, CWC15, CX3CR1, CYB561A3, CYP4F2, CYYR1, DAG1, DCN, DDX1, DDX17, DDX27, DDX28, DDX59, DHH, DHX57, DIS3L2, DNASE1L1, DOCK9, DOP1B, DPH7, DPY30, DRG1, DSC3, DYNC1H1, EGF, ELAC1, ELAPOR1, EMC2, ENDOV, ENTR1, EPPK1, ERG28, EXOC1, F2, F8, FADS1, FADS2, FAM124B, FAM169A, FAM53A, FAT1, FBXL12, FCRLB, FGF16, FHAD1, FIGNL1, FLRT2, FLRT3, FLVCR1, FNDC3B, FNDC5, FRG1, FSHR, FUBP3, FZD6, GALNT5, GARNL3, GATAD1, GCOM1, GGT1, GINS3, GJA1, GLIS2, GMEB2, GNG11, GNRHR, GPANK1, GPD2, GPM6A, GPR107, GPR137C, GPR146, GPR171, GPR183, GRIK1, GRM1, GSDMC, GTF2A1, GTSF1, GXYLT1, HACD3, HCAR2, HDHD3, HDIP1, HEPH, HERC2, HIF3A, HMG20A, HMGCS1, HSD11B2, HSD17B8, HSP90AA1, HSPA1A, HSPA4, HSPA6, HSPBAP1, HTR1F, HTR3E, HTR5A, HUWE1, ID4, IFRD1, IGDCC4, IGSF11, IK, IKBKG, IKZF1, IL1RAP, IL22RA1, IMMP1L, INSYN2B, IPO13, IQCM, ITGB2, ITGB5, ITLN2, IVNS1ABP, JCAD, KATNBL1, KBTBD2, KCNA4, KCNH6, KCNIP4, KCTD6, KGD4, KIAA1549, KITLG, KLHL42, KLRF1, KRT15, L1TD1, L3MBTL1, L3MBTL4, LAMA1, LANCL3, LATS1, LCN12, LENG8, LGALS1, LHPP, LIFR, LIG3, LIMCH1, LIMD1, LIMK1, LIPJ, LMBR1, LONP2, LOXL4, LRATD1, LRCH2, LRIG3, LRP8, LRRC20, LRRC37A, LRRC37B, LRRC4C, LRRC8C, LRRN2, MANSC4, MAP2K4, MAP2K6, MAP3K7, MAP7D2, MARCHF9, MAT2A, MATCAP2, MBD6, MBIP, MCM9, MED1, MED24, MEGF11, MEX3A, MFAP3L, MFAP5, MFHAS1, MGA, MGP, MMP2, MN1, MOBP, MON1B, MPL, MPPED2, MRPL16, MRPL20, MRPL32, MRPL41, MRPS15, MRPS31, MSH6, MST1, MT-CO2, MT-ND3, MTAP, MYBPHL, MYLK3, MYMX, MYO10, MYO1D, NCCRP1, NCEH1, NDC1, NDUFB8, NEDD9, NEIL1, NEIL3, NEUROD2, NFATC4, NINJ2, NLE1, NLN, NMNAT2, NOMO3, NOPCHAP1, NR2C2, NR2F6, NR5A2, NSD3, NSDHL, NUFIP2, OLAH, OPHN1, OR10AD1, OR2H2, OR52A5, OR52K2, OSBPL11, OTOP3, OVGP1, P4HA1, PABIR3, PABPC5, PARL, PARVG, PCMTD1, PCMTD2, PCP4, PCYOX1L, PDCD5, PDGFRA, PDLIM3, PDZD9, PDZRN4, PENK, PEX1, PEX7, PFDN2, PFDN4, PGGHG, PHF23, PHYHIPL, PIAS2, PIAS3, PJVK, PKP2, PLAT, PLCD3, PLEKHG2, PLEKHH1, PLEKHJ1, PLOD2, PLXDC2, PLXNA3, PMEL, PMF1, PNP, PNPO, PODXL, POLR2F, POLR2I, POM121L2, PPP1R12B, PPP1R15A, PPP1R2C, PPP1R3A, PPP1R7, PRKCA, PRKRIP1, PRMT9, PRPF18, PRRC2B, PRSS35, PSD3, PSMC1, PSMG1, PTER, PUS1, PUS7L, PVR, RABAC1, RALGAPA2, RANBP10, RAP2B, RBM5, RBMS1, RBMX, RC3H2, RCL1, RELCH, REST, REXO1, RGS22, RGS4, RHBDD1, RIMKLB, RIT2, RLIM, RNF114, RNF123, RNF213, RNF43, ROCK2, RORA, RPP30, RUNDC3A, RWDD2B, S100P, SACK1H, SANBR, SAR1B, SCIN, SCNN1D, SDC1, SELENOS, SEMA3B, SEMA6D, SERF2, SERPINE2, SERPING1, SETD5, SFPQ, SFTPC, SH3PXD2B, SHD, SHROOM1, SIAE, SIX2, SLC16A1, SLC22A23, SLC24A5, SLC25A29, SLC25A5, SLC28A3, SLC30A4, SLC35E3, SLC38A10, SLC38A8, SLC39A8, SLC44A2, SLC44A5, SLC5A1, SLC5A11, SLC8B1, SLC9A4, SLIRP, SMC6, SMIM10L2A, SMIM18, SMIM28, SNAI2, SNED1, SNRK, SNX24, SNX30, SOX11, SOX4, SPARCL1, SPC25, SPIB, SPMIP2, SPTLC3, ST8SIA1, STEAP1, STEAP1B, STK11IP, STK16, STK36, STMN1, STX16, STX8, STYK1, SUN1, SVOP, SYK, SYNC, SYNDIG1, SYNJ2BP, SYT10, TAGLN, TANC2, TANGO6, TBC1D19, TBC1D8, TCF19, TEX13B, TFPI, THEMIS2, THY1, TIA1, TIGD7, TKTL1, TLX1, TM9SF1, TMC2, TMEM140, TMEM229B, TMEM256, TMEM267, TMEM43, TMEM44, TMEM45A, TMEM63A, TMEM91, TMEM94, TMPRSS5, TNFAIP1, TNFAIP2, TOP3A, TOR2A, TP53I13, TP53I3, TPST1, TRDMT1, TREX2, TRIM33, TRIM39, TRIM61, TRIM65, TRPC3, TRRAP, TSEN2, TSKS, TSPOAP1, TTC34, TTLL3, TTPA, TVP23A, TWNK, UBA52, UBE2E2, UBL4A, UBL5, UBR2, ULK4, UNC13C, UQCRB, URB2, USH1G, USP31, UTP25, VASH2, VEGFA, VKORC1, WAPL, WASF1, WASF3, WASHC2C, WDR25, WNK3, WNT9B, WSB1, YAP1, ZBTB10, ZBTB40, ZBTB44, ZCCHC13, ZEB1, ZFP3, ZFP57, ZKSCAN7, ZMAT1, ZMYND12, ZNF100, ZNF117, ZNF135, ZNF160, ZNF175, ZNF18, ZNF208, ZNF224, ZNF254, ZNF274, ZNF300, ZNF334, ZNF385D, ZNF404, ZNF415, ZNF436, ZNF454, ZNF460, ZNF462, ZNF514, ZNF548, ZNF582, ZNF585B, ZNF606, ZNF611, ZNF658, ZNF66, ZNF671, ZNF691, ZNF708, ZNF737, ZNF782, ZNF784, ZNF83, ZP1, ZSCAN9, ZSWIM5, ZSWIM8, ZXDC
Column: 41467_2024_51185_MOESM6_ESM.xlsx-SU_4C-adult_intermediate_vs_primary_set_5

Genes (156): ACOT2, ACRBP, ACSM1, ACVR1, ADGB, ADGRE5, ALDOC, ANKRD55, ANKRD65, APOBEC2, ARHGEF10L, ATOSB, ATP7A, BATF3, BEND4, BEST4, C17orf107, C1GALT1C1, C4orf17, CADM4, CARD10, CASP9, CAVIN2, CBY2, CD226, CD274, CFAP52, CFAP58, CHAF1B, COQ5, CPNE8, CRACR2B, CXXC4, CYP39A1, D2HGDH, DALRD3, DAW1, DCTD, DHRS1, DHRS7, DNALI1, DPAGT1, ECT2L, EMC9, EPDR1, EPHX4, ERVW-1, F10, F2R, FAM151B, FAM47E, FAM78B, FBXL6, FLRT2, FSTL3, GAD2, GBP6, GCNA, GJA1, GPR173, HAS2, HCN3, HELB, HMGA2, HRNR, HYAL3, IHO1, IL11RA, INO80E, IQCH, ITLN1, KCNIP3, KCTD13, KDM4C, KLHL32, LAMC2, LCAT, LEMD1, LHFPL3, LIG4, LITAF, LPL, LRRC32, LRRK2, MFSD1, MRM3, MROH2A, NAP1L5, NAT9, NEGR1, NEXN, NRK, NVL, PAK6, PEX10, PHGDH, PHLDB2, PKDCC, PLPP2, PON3, PRCP, PRPF40B, PXN, RAB9B, RAC2, RAD51D, RALYL, RBM47, RELT, RFC5, RITA1, RNF207, RS1, RWDD2B, SAMD3, SCG5, SEL1L3, SEMA4C, SHE, SHISAL2A, SIX4, SLC7A6, SLFN12, SPPL2A, ST6GALNAC2, STEAP1, STKLD1, STXBP5L, TANGO2, TBC1D24, TBC1D9, TEAD2, TESK2, TGFB3, TLCD2, TMEM182, TMEM221, TMEM229A, TPBG, TPH1, TRMT9B, TRPM1, TTC13, UBASH3B, UBE3D, WDR86, WIPI1, WNT3, XG, ZBTB9, ZFAND4, ZNF565, ZNF616, ZNF700, ZNF775, ZNF839
Column: 41467_2024_51185_MOESM6_ESM.xlsx-SU_4C-child_intermediate_vs_primary_set_4

Genes (107): ACSM1, ADGB, ADGRE5, ADGRG2, AKAP3, ALDOC, ALOX5, ANKRD55, ANKRD65, APOBEC2, AQP4, ARHGEF10L, ATP7A, B3GALT2, BATF3, C1GALT1C1, C1QL4, CARD10, CBY2, CD226, CFAP58, CHAF1B, CLCF1, COQ5, CPNE8, CYP39A1, D2HGDH, DAW1, DHRS1, DHRS7, DPAGT1, EMC9, EPHX4, ERVW-1, ETNK2, F2R, FAM234B, FBXL6, FOXA3, GAD2, GALNS, GCNA, GPR173, HCN3, HELB, HMGA2, HMGCS1, HRNR, HYAL3, INO80E, IQCH, KCNJ13, KCTD13, KDM4C, KLHL3, KLHL32, LEMD1, LGI3, LRRK2, MAP3K14, MFSD1, MOBP, NAP1L5, NAT9, NEXN, NMRK2, NPAP1, NPY, NRK, NVL, PEX5L, PLPP2, PXN, RALYL, RDH5, RELT, RFC5, RGS22, RHOXF1, RITA1, RNF207, RNF43, RWDD2B, SERPINA6, SHE, SHISAL2A, SP9, SQOR, STEAP1, STKLD1, TAS2R5, TBC1D9, TEAD2, TMEM182, TMEM215, TPBG, TPH1, TRMT9B, TRPM1, UBASH3B, UBE3D, WNT3, ZBTB9, ZFAND4, ZNF616, ZNF711, ZNF775
Column: 41467_2024_51185_MOESM6_ESM.xlsx-SU_4C-child_primary_vs_secondary_set_4

Genes (9): ATG2A, BAMBI, C3, DHRS7, GPC4, HBEGF, LTBP4, RGS7, SFRP1
Column: 41467_2024_51185_MOESM6_ESM.xlsx-SU_6-A_panel

Paper: PMC11339373 (part 11 of 11)
